Paper: PMC12435574
Gene lists read by software from the paper's tables and supplementary files (Rummagene). Names were converted to human gene symbols, whatever the organism studied; row order is not kept.

Column: ijbsv21p5586.nxml-Table_2-SYMBOL; ijbsv21p5586.nxml-Table_3-SYMBOL
Genes (19): NNMT, CNOT1, FAS, LDHA, PRKDC, HSD17B10, UCHL3, PSME3, ARL8A, ITPR3, CBX3, GAR1, RCN1, GPX2, HACD3, PON2, CNN2, ANXA3, VDAC1

Column: ijbsv21p5586.nxml-Table_4-SYMBOL
Genes (6): ITPR3, CBX3, ARL8A, NNMT, LDHA, RCN1
